Paper: PMC4103536
Source: Rummagene, which extracts columns of genes from supplementary tables. Genes are given as human symbols even where the study used another organism, and not in the table's order.

Column: bbs082.nxml--Pharmaco-miR_putative_effector_gene
Caption: (named VIP genes by PharmGKB) contain miRNA targets that have previously been validated experimentally (**Table 3**)  PharmGKB VIP genes with experimentally validated miRNA targets and selected associated drugs, as identified by Pharmaco-miRAHRBRCA1NR1I2PTGS2TYMSVDR
Genes (10): KIT, CDKN1A, ERBB3, ATP7A, MAPT, BCL2, TGFBR2, CDKN2D, PTEN, LRP2

Column: bbs082.nxml--Gene
Genes (6): VDR, PTGS2, TYMS, NR1I2, BRCA1, AHR
